Paper: PMC5536182
Source: Rummagene, which extracts columns of genes from supplementary tables. Genes are given as human symbols even where the study used another organism, and not in the table's order.

Column: v1.xml-Table_2-Test
Genes (8): ACSBG2, FAT3, IFT140, MOCS3, MTCL1, PARP4, RASAL3, SAXO6
